Gene lists read by software from the paper's tables and supplementary files (Rummagene). Names were converted to human gene symbols, whatever the organism studied; row order is not kept.

Genes (21): SLC27A4, PIGT, DNAJB12, HSP90AB1, RPN2, LRRC59, COPA, ESYT2, DNAJA1, EXOC4, ATP1A1, COPB1, MAN1B1, DNAJC10, PHB1, DDOST, DNAJA2, DNAJB11, DPM1, FUT8, CLSTN3
Column: pnas.2528269123.sapp.pdf-2-Gene_symbol

Paper: PMC13012096
